Gene lists read by software from the paper's tables and supplementary files (Rummagene). Names were converted to human gene symbols, whatever the organism studied; row order is not kept.

Genes (8): IL10, IL13, IL17A, IL17F, IL27, IL4, IL5, IL6
Column: nihms-1047090.nxml--Cytokine
Caption: [22]. Various chemokins revealed their influential effects on foodborne pathogenic bacteria as summarized in **Table 3**  Chemokines with influential effects on foodborne cancer-modifying bacteriaIL-10IL-4IL-6TGF-βIFNyIL-5IL-13IL-17IL-17A,IL-17FIL-21IL-23IL-27

Paper: PMC6711482
